Paper: PMC5828065
Gene lists read by software from the paper's tables and supplementary files (Rummagene). Names were converted to human gene symbols, whatever the organism studied; row order is not kept.

Column: 13045_2018_573_MOESM1_ESM.docx-0-Supplementary_Table_1_Different_expressed_genes_related_to_PI3K-AKT_signaling_pathway_in_Huh7_cells_after_NLRX1_knock-down
Caption: To further clarify the mechanism underlying how NLRX**1**  Table S1. Different expressed genes related to PI3K-AKT signaling pathway in Huh7 cells after NLRX1 knock-down. (DOCX 15 kb)
Genes (53): FOXO3, ANGPT1, RPS6KB1, CCNE1, VEGFA, DDIT4, CCNE2, IKBKB, CRTC2, BAD, RELN, HSP90AA1, PPP2R5D, CREB5, EIF4E, COL6A3, GNG7, RPTOR, RBL2, ITGAV, MAPK3, PKN1, BCL2, PPP2R1B, LAMA2, MDM2, TSC1, KITLG, OSMR, SGK1, TSC2, YWHAE, TP53, FN1, PDPK1, G6PC1, PGF, GNG4, SOS1, GYS1, PIK3R1, CCND2, IRS1, RAF1, CDKN1A, LAMB3, AKT2, MCL1, SPP1, CDK4, GNB5, SOS2, EPHA2
